Paper: PMC4227762
Source: Rummagene, which extracts columns of genes from supplementary tables. Genes are given as human symbols even where the study used another organism, and not in the table's order.

Column: gku847.nxml--GeneID
Caption: After pre-processing the 1**4**  Validation of ASEFAM19A5SORCS2ANTXR1NDUFB8H19*RMI2NAA60**HERC3PTPRN2WRBPEG3/ZIM2*MX2ZNF331NOTCH3SNURF*SNRPN*NHP2L1GNAS*GNAS-AS1/ SANG*ADAMTS2
Genes (17): ADAMTS2, ANTXR1, GET1, GNAS, HERC3, MX2, NAA60, NDUFB8, NOTCH3, PEG3, PTPRN2, RMI2, SNRPN, SNU13, SORCS2, TAFA5, ZNF331

Column: gku847.nxml--Gene_symbol
Caption: After pre-processing the 1**4**  Validation of ASEFAM19A5SORCS2ANTXR1NDUFB8H19*RMI2NAA60**HERC3PTPRN2WRBPEG3/ZIM2*MX2ZNF331NOTCH3SNURF*SNRPN*NHP2L1GNAS*GNAS-AS1/ SANG*ADAMTS2
Genes (13): ADAMTS2, ANTXR1, GET1, HERC3, MX2, NDUFB8, NOTCH3, PTPRN2, RMI2, SNU13, SORCS2, TAFA5, ZNF331
